Gene lists read by software from the paper's tables and supplementary files (Rummagene). Names were converted to human gene symbols, whatever the organism studied; row order is not kept.

Genes (11): ABI3BP, DIRAS1, EGFLAM, FBXW7, GPR52, PCDHGB6, ST6GALNAC5, TMPRSS3, UBQLN1, VIP, ZSCAN23
Column: ganc-05-445.nxml--Gene
Caption: functions and networks of the genes which were associated with the combination responses. Table **2A**  Genes that are related to the response to Obatoclax combination treatments in vitroNCRNA00086TMPRSS3PCDHGB6LOC284274LOC642782VIPZSCAN23FBXW7MIR325GPR52UBQLN1ST6GALNAC5EGFLAMABI3BPBCMOlDIRAS1

Paper: PMC4279441
